Gene lists read by software from the paper's tables and supplementary files (Rummagene). Names were converted to human gene symbols, whatever the organism studied; row order is not kept.

Genes (87): ADARB2, ASIC2, CACNA2D3, CADPS, CAMTA1, CDH13, CDH23, CDH4, CNTN4, CNTN5, CNTNAP2, COL23A1, CSMD1, CTNNA3, DAB1, DLG2, DLGAP1, DLGAP2, DMD, DSCAM, EGFR, EIPR1, FHIT, FRMD4A, FSTL4, GALNT18, GLIS3, GPC6, GRID2, GSE1, HHAT, HS3ST4, KAZN, KCNIP4, KCNQ3, KIRREL3, LARGE1, LRMDA, LRP1B, MACROD2, MAGI1, MAGI2, MAML2, MCTP1, NALF1, NAV2, NCKAP5, NELL1, NKAIN2, NPAS3, NRG1, NRG3, NRXN3, NTM, OPCML, PALM2AKAP2, PCSK5, PCSK6, PDZD2, PLCB1, PPP2R2C, PRKCE, PRKG1, PRKN, PTPRD, PTPRG, PTPRN2, PTPRT, RBFOX1, RBFOX3, ROBO2, SDK1, SGCZ, SLC39A11, SNX29, SORCS2, SOX5, TENM2, TENM3, TENM4, TMEM132D, TRA, TSHZ2, USH2A, WWOX, ZNF385B, ZNF385D
Column: jop-163-01763.nxml--Gene
Caption: association analysis in MAGMA (v1.07), followed by a gene-set enrichment analysis in FUMA (GENE2FUNC, v1.**3**)  Gene-based (MAGMA) and pathway analysis results for pain sensitivity questionnaire and cold pressor testNo. of variantsADARB2ASIC2C10orf11CACNA2D3CADPSCAMTA1CDH13CDH23CDH4CNTN4CNTN5CNTNAP2COL23A1CSMD1CTNNA3DAB1DLG2DLGAP1DLGAP2DMDDSCAMEGFRFAM155AFHITFRMD4AFSTL4GALNT18GLIS3GPC6GRID2GSE1HHATHS3ST4KAZNKCNIP4KCNQ3KIRREL3LARGELRP1BMACROD2MAGI1MAGI2MAML2MCTP1NAV2NCKAP5NELL1NKAIN2NPAS3NRG1NRG3NRXN3NTMOPCMLPALM2-AKAP2PARK2PCSK5PCSK6PDZD2PLCB1PPP2R2CPRKCEPRKG1PTPRDPTPRGPTPRN2PTPRTRBFOX1RBFOX3ROBO2SDK1SGCZSLC39A11SNX29SORCS2SOX5TENM2TENM3TENM4TMEM132DTRATSHZ2TSSC1USH2AWWOXZNF385BZNF385D

Paper: PMC9393798
